Paper: PMC7995609
Source: Rummagene, which extracts columns of genes from supplementary tables. Genes are given as human symbols even where the study used another organism, and not in the table's order.

Column: main.nxml--Gene_name
Caption: including the α cleavage site of APP mediated by ADAM10 (Figures 6B and 6C; **Table 1**)  List of cleavage sites grouped into the metalloprotease clusterCDH4SEMA6BPRNPCDH15PVRL4SDC1EFNB1PTPRFPTK7HLA-BAPPCDH3ELFN1CSF1CD276SECTM1NRP2EPHA2MXRA8SDC3DSG2SDK1CANXEPCAMTACSTD2CDH11NRCAMROBO1CADM3HLA-B; HLA-AERBB2ALCAMCD109PCDH1F11RJAG1CD44PTPRKGLG1VLDLRPTPRSCDH1HLA-CDSC3FAT1DSG3LY6DBSGEVA1CLMAN2GPC1PVRMET
Genes (52): ALCAM APP BSG CADM3 CANX CD109 CD276 CD44 CDH1 CDH11 CDH15 CDH3 CDH4 CSF1 DSC3 DSG2 DSG3 EFNB1 ELFN1 EPCAM EPHA2 ERBB2 EVA1C F11R FAT1 GLG1 GPC1 HLA-B HLA-C JAG1 LMAN2 LY6D MET MXRA8 NECTIN4 NRCAM NRP2 PCDH1 PRNP PTK7 PTPRF PTPRK PTPRS PVR ROBO1 SDC1 SDC3 SDK1 SECTM1 SEMA6B TACSTD2 VLDLR

Column: mmc2.xlsx-TableS1-Unnamed_3
Caption: the quantification of 6,181 N-termini and 6,694 C-termini in total (Figure 1 E and **Tables S1**)  Table S1. List of all quantified terminal peptides, related to Figure 1All quantified N-terminal peptides and C-terminal peptides are listed in Tables S1 and S2 respectively
Genes (1965): A2M A2ML1 AAMDC AARS1 ABCF1 ABI1 ABI2 ABI3BP ABRAXAS2 ABTB2 ACAA2 ACACA ACAD8 ACADM ACADSB ACADVL ACAP2 ACAT1 ACAT2 ACBD3 ACIN1 ACLY ACO1 ACO2 ACOT7 ACOX1 ACP1 ACP6 ACSL3 ACSS2 ACTB ACTN1 ACTN4 ACTR10 ACTR1A ACTR2 ACTR3 ACY1 ADAM10 ADAM15 ADAM22 ADAM8 ADAMTSL1 ADAR ADD1 ADD3 ADGRB3 ADGRG1 ADGRG2 ADH5 ADI1 ADIRF ADK ADNP ADPGK ADRM1 ADSL ADSS2 AFAP1L2 AFDN AFP AFTPH AGFG1 AGL AGMAT AGR3 AGRN AGT AHCTF1 AHCY AHCYL1 AHNAK AHNAK2 AHSA1 AHSG AIFM1 AIMP1 AIMP2 AK2 AK7 AKAP12 AKAP13 AKAP9 AKR1A1 AKR1B1 AKR1C2 AKR1C3 ALCAM ALDH18A1 ALDH1A1 ALDH1A3 ALDH3A1 ALDH6A1 ALDH7A1 ALDH9A1 ALDOA ALDOC ALPI ALS2 ALYREF AMBP AMIGO2 ANGPT2 ANK3 ANKHD1 ANKZF1 ANLN ANP32A ANP32E ANPEP ANXA1 ANXA11 ANXA2 ANXA3 ANXA4 ANXA5 AP1AR AP1B1 AP1G1 AP2A1 AP2A2 AP2B1 AP3B2 AP3M1 APBA3 APEH APEX1 API5 APLP1 APLP2 APOA1 APOA2 APOB APOC2 APOC3 APOE APOM APP APPL1 APRT ARCN1 ARFGAP2 ARFGAP3 ARHGAP17 ARHGAP18 ARHGAP27 ARHGAP29 ARHGDIA ARHGEF12 ARHGEF16 ARID1A ARID3A ARK2N ARL2BP ARL3 ARL6IP4 ARL6IP6 ARMC10 ARPC1A ARPC1B ARPC2 ARPC4 ARPC5 ARRB1 ARRDC1 ASAH1 ASAP1 ASAP2 ASCC1 ASCC3 ASGR2 ASPH ASRGL1 ASS1 ATAD2 ATG3 ATIC ATP1A1 ATP1B1 ATP5F1A ATP5F1B ATP6AP1 ATP6V1B2 ATP6V1C1 ATRN ATRX ATXN2 ATXN3 AXL AZGP1 B2M B3GAT3 B4GALT1 B4GAT1 BABAM2 BAG3 BAG4 BAG6 BAIAP2 BCAM BCAR1 BCAS1 BCAT1 BCAT2 BCL2L13 BCLAF1 BCR BDH2 BET1 BIN1 BIRC6 BKGD BLTP3A BLVRB BMP1 BOC BOD1L1 BOLA2 BOLA3 BPNT1 BPNT2 BRD2 BSDC1 BSG C11orf96 C19orf12 C19orf33 C1QBP C1RL C1S C1orf116 C2CD2L C2orf76 C3 C4A C5 C7 C8orf82 CA2 CA9 CAAP1 CACHD1 CACNA2D1 CACYBP CADM1 CADM3 CALD1 CALML3 CALR CALU CAMSAP3 CANX CAP1 CAPG CAPN1 CAPN2 CAPNS1 CAPRIN1 CAPS CAPZA1 CAPZB CARMIL2 CASP3 CASP4 CAST CAVIN1 CBR1 CBX3 CBX5 CCAR1 CCAR2 CCDC6 CCDC80 CCDC86 CCDC88A CCL20 CCN1 CCN2 CCNB1 CCR8 CCT2 CCT3 CCT4 CCT5 CCT7 CCT8 CD109 CD14 CD276 CD2BP2 CD44 CD46 CD55 CD59 CD99 CD99L2 CDA CDC37 CDC42 CDC5L CDC6 CDCA2 CDH1 CDH13 CDH2 CDH3 CDH4 CDK5RAP3 CDKN2AIP CDON CEACAM7 CELF1 CENPE CEP170 CES1 CES3 CFB CFHR1 CFI CFL1 CHAF1A CHCHD10 CHD4 CHGA CHGB CHKB CHL1 CHMP4A CHORDC1 CHTF8 CIAO2B CIAPIN1 CKAP5 CKB CLASP1 CLASP2 CLCC1 CLIC1 CLIC4 CLINT1 CLIP1 CLIP2 CLMN CLSTN1 CLSTN3 CLTA CLTC CLU CLUH CMC1 CMPK1 CMYA5 CNBP CNDP2 CNN3 CNNM2 CNOT1 CNOT12 CNTN1 CNTNAP3 COBLL1 COCH COIL COL11A1 COL12A1 COL17A1 COL18A1 COL1A2 COL2A1 COL5A1 COL5A2 COL6A1 COL7A1 COMT COPA COPB1 COPB2 COPE COPG1 COPS5 COPS6 CORO1A CORO1B COX17 COX4I1 COX5A COX5B CPB2 CPE CPLX2 CPNE3 CPPED1 CPS1 CPSF7 CPT2 CPVL CR2 CRABP1 CRABP2 CREB1 CRIM1 CRIP2 CRK CRKL CRLF3 CRTC2 CRYZ CS CSDE1 CSF1 CSF1R CSPG4 CST3 CST6 CSTA CTBS CTCF CTH CTNNA1 CTNNB1 CTNND1 CTNS CTSA CTSB CTSC CTSD CTSH CTSL CTSS CTSZ CTTN CUTA CUX1 CWC27 CXADR CXCL16 CYB5R3 CYFIP1 CYRIB DAB2 DAG1 DAGLB DAXX DAZAP1 DAZAP2 DBH DBN1 DBNL DBR1 DCD DCPH1 DCTN2 DCUN1D1 DCX DDAH1 DDAH2 DDB1 DDC DDI2 DDR1 DDX10 DDX17 DDX18 DDX46 DECR1 DEK DENND4C DENR DEPTOR DFFA DHFR DHRS2 DHX15 DHX16 DHX9 DIAPH2 DIP2B DKK1 DKK3 DLD DLG1 DLK1 DLST DNAAF2 DNAJB6 DNAJC10 DNAJC2 DNASE2 DNER DNLZ DNMBP DNPH1 DOCK7 DPP3 DPP7 DPP9 DPYSL2 DPYSL3 DRG1 DSG2 DSP DST DSTN DTD1 DUS1L DUSP23 DUT DYNC1H1 DYNC1I2 DYNLL1 DYNLL2 ECHS1 ECM1 ECPAS EDC4 EDIL3 EEF1A2 EEF1B2 EEF1D EEF1G EEF2 EFEMP1 EFHD1 EFHD2 EFNA5 EFNB1 EFNB3 EGFR EHBP1 EHBP1L1 EHD4 EIF2A EIF2AK2 EIF3A EIF3B EIF3D EIF3G EIF3H EIF3I EIF3J EIF4A1 EIF4B EIF4E EIF4EBP1 EIF4ENIF1 EIF4G1 EIF4G2 EIF4G3 EIF4H EIF5 EIF5A EIF5A2 EIF5B EIF6 ELAVL4 ELF1 ELF3 ELOB ELOC ELP2 EMG1 EML4 ENDOG ENG ENGASE ENO1 ENO2 EPB41 EPB41L1 EPB41L2 EPCAM EPDR1 EPHA1 EPHA3 EPHA5 EPHB3 EPHB4 EPN1 EPPK1 EPRS1 EPS15 EPS15L1 EPS8L1 EPS8L2 ERBB2 ERBIN ERCC5 ERH ERO1A ERP29 ESD ESYT1 ETHE1 EVA1C EVPL EWSR1 EXOC5 EXOSC4 EZR F11R F2 FABP1 FABP7 FAF2 FAM114A1 FAM120A FAM177A1 FAM20B FAM20C FAM3C FARSB FASN FAT1 FAT2 FBLN1 FBN2 FBP1 FBXO2 FBXO7 FDPS FEN1 FERMT2 FGA FGB FGF19 FGG FGL1 FH FHOD1 FIP1L1 FKBP10 FKBP14 FKBP1A FKBP1B FKBP4 FKBP8 FKBP9 FLNA FLNB FLNC FLOT1 FLYWCH2 FN1 FNBP1 FNTA FNTB FOCAD FOLR1 FOXO3 FRAS1 FSCN1 FST FTSJ3 FUBP1 FUBP3 FUS FYCO1 G3BP1 G6PD GAA GAB1 GAB2 GABPA GALC GALK2 GALM GALNT1 GALNT2 GALNT5 GAN GANAB GAPDH GAPVD1 GART GAS6 GBE1 GBP1 GBP2 GCFC2 GCHFR GCN1 GCSH GDA GDF15 GDI1 GDI2 GFAP GFM1 GFPT1 GFUS GGCT GIGYF2 GINS4 GIT1 GIT2 GLB1 GLO1 GLRX3 GLRX5 GLS GLUD1 GMPPB GMPS GNAS GNL3 GNPTG GNS GOLGA2 GOLGA4 GOLGB1 GOLIM4 GORASP1 GORASP2 GOSR2 GOT1 GOT2 GPC1 GPC3 GPC4 GPC6 GPI GPM6B GPNMB GPT2 GRB2 GRHL1 GRHPR GRSF1 GSDMD GSPT1 GSR GSS GSTK1 GSTM3 GSTO1 GSTP1 GTF2A1 GTF2B GTF2F1 GTF2I GTF3C1 GUSB GYG1 H1-10 H1-2 H1-4 H1-5 H4C1 HADH HARS2 HCFC1 HDLBP HECTD1 HELZ2 HEXA HEXB HEXIM1 HGD HGS HINT2 HKDC1 HLA-A HLA-B HLA-C HLA-E HLA-G HMGB1 HMGCL HNMT HNRNPA1 HNRNPA2B1 HNRNPA3 HNRNPAB HNRNPC HNRNPD HNRNPDL HNRNPF HNRNPH1 HNRNPH2 HNRNPH3 HNRNPK HNRNPL HNRNPM HNRNPR HNRNPU HNRNPUL2 HOOK1 HP HP1BP3 HPD HPR HS6ST1 HS6ST2 HSCB HSD17B4 HSDL2 HSP90AA1 HSP90AB1 HSP90B1 HSPA2 HSPA4 HSPA4L HSPA5 HSPA8 HSPA9 HSPB1 HSPD1 HSPG2 HSPH1 HTATSF1 HTRA1 HTRA2 HTT HUWE1 HYOU1 IARS1 ICA1 ICAM1 IDH1 IDH3A IDH3G IDI1 IDUA IFI16 IFI30 IFNAR2 IGF1R IGF2BP1 IGF2BP2 IGF2BP3 IGF2R IGFBP1 IGFBP3 IGFBP7 IGFBPL1 IGSF1 IGSF11 IGSF8 IKBKG IL18 IL1RN ILF2 ILF3 IMPACT IMPDH1 IMPDH2 INF2 INPPL1 INTS14 IPO4 IPO5 IPO7 IPO9 IQGAP1 IQSEC1 IRF3 IRF6 IRGQ IRS1 IRS2 ISLR ISOC1 ISYNA1 ITGA1 ITGA2 ITGA3 ITGA5 ITGB1 ITGB4 ITIH2 ITIH3 ITM2B ITM2C ITPA ITPRID2 ITSN1 ITSN2 IVD JAG1 JMJD1C JOSD2 JPT1 JUP KARS1 KCMF1 KCNAB2 KCTD12 KDM2A KHDC4 KHDRBS1 KHSRP KIAA1217 KIAA1671 KIF21A KLC1 KLC3 KMT2A KMT2B KMT2D KPNA3 KPNA6 KPNB1 KRT18 KRT19 KRTAP7-1 KTN1 KYAT1 KYNU L1CAM LACTB2 LAD1 LAMA3 LAMA4 LAMA5 LAMP1 LAMP2 LAMTOR1 LAMTOR2 LAMTOR5 LAP3 LARP1 LARP4 LARP4B LASP1 LCMT1 LCN15 LCN2 LDHA LDHB LDLR LEMD3 LENG9 LETM1 LGALS1 LGALS3 LGALS3BP LGALS8 LGMN LIMA1 LIMCH1 LIMD2 LMNA LMNB1 LMO7 LMTK2 LONP1 LOX LOXL2 LOXL3 LPIN1 LPP LRBA LRIG2 LRP1 LRP1B LRP4 LRPPRC LRRC47 LRRC4B LRRFIP1 LRWD1 LSM3 LSM5 LSM8 LSR LTA4H LUZP1 LXN LY6D LY6E LYPD3 MACF1 MACROH2A1 MAF1 MAGED1 MAGI1 MAL2 MAN2A1 MAN2B1 MANBA MAP1A MAP1B MAP2 MAP2K1 MAP3K2 MAP4 MAPK1 MAPK1IP1L MAPK8IP3 MAPRE1 MAPT MARCKS MARCKSL1 MARS2 MATN3 MATR3 MAVS MBD2 MCAM MCAT MCEE MCFD2 MCM2 MCM3 MCM4 MCM5 MCM6 MCMBP MDC1 MDH1 MDH2 MDK ME1 MED1 MED20 MERTK MESD MET METTL3 MFAP1 MFSD12 MGAT1 MGME1 MGMT MICAL1 MICOS13 MIEN1 MIF MISP MKI67 MLKL MLPH MLST8 MMP11 MMP13 MMP14 MMP15 MMP2 MMP7 MOB4 MOCS2 MORC2 MORF4L1 MPHOSPH10 MPI MPRIP MRC2 MRE11 MRI1 MRPL12 MRPL19 MRPL21 MRPL46 MRPL49 MRPS30 MRPS35 MRTFB MSH6 MSLN MSMP MSN MT1E MT1X MT2A MTDH MTHFD1 MTHFD2L MTMR1 MTMR2 MTPN MUC16 MUC4 MUC5B MVK MVP MX1 MXRA7 MXRA8 MYADM MYDGF MYH9 MYL6 MYO1C MYO1E MYO6 MYRF N4BP1 NACA NANS NAP1L1 NAP1L4 NAPRT NARS1 NASP NAT10 NAV1 NBEA NCAM1 NCAN NCAPD3 NCAPH NCK1 NCOR2 NCSTN NDRG1 NDUFAB1 NDUFAF3 NDUFAF7 NDUFS1 NDUFS4 NECTIN2 NECTIN4 NEDD1 NEDD4L NEFL NEFM NEGR1 NEK9 NELFA NELFE NEO1 NES NEU1 NFASC NFAT5 NFIA NFS1 NFU1 NFYC NHERF1 NHP2 NHS NHSL3 NIBAN1 NIBAN2 NID1 NIT2 NME1 NOC2L NOLC1 NONO NOSTRIN NOTCH2 NOTCH3 NPEPL1 NPEPPS NPLOC4 NPM1 NQO1 NQO2 NR2C1 NRBF2 NRBP1 NRCAM NRG1 NRP1 NSF NSFL1C NT5C3A NTRK3 NUCB1 NUCB2 NUCKS1 NUCLEOLIN NUDC NUDCD3 NUDT1 NUDT3 NUDT5 NUDT8 NUFIP2 NUMA1 NUMB NUP153 NUP214 NUP43 NUP50 NUP62 NUP93 NUP98 NUSAP1 NXF1 OAT OCLN OGA OGFOD1 OGFOD2 OGT OLFM1 OLR1 OPTN OS9 OSBP OSBPL3 OSGEP OTUB1 OTULIN OXR1 P3H1 P3H3 P4HA1 P4HB PA2G4 PACS1 PACSIN2 PACSIN3 PAFAH1B2 PAH PAICS PALLD PALM2AKAP2 PALM3 PALMD PANK1 PAPOLA PAPPA PAPSS1 PARD3 PARK7 PARP1 PARVA PATJ PAWR PBDC1 PBK PBRM1 PC PCBP1 PCBP2 PCCA PCDH1 PCDH7 PCDHB16 PCM1 PCNA PCOLCE PCSK9 PDCD10 PDCD2L PDCD6IP PDGFA PDGFB PDGFRA PDHA1 PDIA3 PDIA4 PDIA6 PDLIM1 PDLIM2 PDLIM5 PDLIM7 PDS5A PDXDC1 PDXK PDXP PEBP1 PEG3 PELP1 PES1 PEX14 PEX19 PFAS PFDN1 PFDN2 PFDN4 PFKP PFN1 PFN2 PGAM1 PGAM5 PGD PGK1 PGM1 PGM2 PGRMC1 PHAF1 PHAX PHB1 PHF3 PHGDH PHKG2 PHLDB1 PHLDB2 PHYHIPL PHYKPL PICALM PIGR PIH1D1 PIR PKM PKN1 PKN2 PKP2 PKP3 PKP4 PLAA PLAU PLCB3 PLEC PLEKHA6 PLIN3 PLIN4 PLOD2 PLS3 PLTP PMPCB PNP POFUT1 POFUT2 POGLUT3 POLD2 POLDIP3 POLR1C POLR3E POLR3H PPA1 PPA2 PPAN PPAT PPFIBP1 PPIA PPIB PPIH PPIP5K2 PPM1G PPM1H PPP1CB PPP1R12A PPP1R14B PPP2R1A PPP4C PPP4R2 PPP5C PPP6C PPP6R3 PPT1 PRDX1 PRDX2 PRDX3 PRDX4 PRDX5 PRDX6 PREP PREX1 PRKACA PRKAR1A PRKCD PRKCSH PRKDC PRMT1 PRMT5 PRNP PROC PROCR PROS1 PROSER2 PRPF19 PRPF40A PRPF8 PRPSAP1 PRPSAP2 PRRC1 PRRC2C PRSS21 PRSS23 PRSS8 PRTG PSAP PSAT1 PSMA1 PSMA2 PSMA3 PSMA4 PSMA5 PSMA6 PSMB1 PSMB10 PSMB2 PSMB3 PSMB4 PSMB5 PSMB6 PSMB7 PSMB9 PSMC2 PSMC3 PSMC4 PSMD1 PSMD11 PSMD12 PSMD14 PSMD3 PSMD4 PSMD6 PSME1 PSME2 PSME3IP1 PSPH PTBP1 PTBP2 PTBP3 PTGDS PTGFRN PTGR1 PTK7 PTMA PTPN1 PTPN11 PTPN12 PTPRF PTPRS PTPRU PTPRZ1 PTRHD1 PUF60 PUM1 PUM2 PVR PXN PYGB PYGL QDPR QNG1 QPCT QPCTL QPRT QSOX1 RAB11FIP1 RAB25 RAB27B RAB32 RAB7A RABEP1 RABEP2 RABGGTB RABL6 RACGAP1 RACK1 RAD1 RAD21 RAD23A RAD23B RAN RANBP1 RANBP2 RANGAP1 RARRES1 RASAL2 RBBP4 RBM10 RBM14 RBM19 RBM26 RBM39 RBM42 RBM47 RBM8A RBMX2 RBP1 RBP2 RBP4 RCC1 RCN1 RCOR2 RDH13 RDX REL RELA RELCH REPS1 RFFL RHBDF2 RIDA RIF1 RING1 RMDN1 RMDN3 RNF11 RNF115 RNF13 RNH1 RNPEP RO60 ROBO1 ROR2 ROS1 RPA1 RPAP3 RPL13 RPL13A RPL14 RPL15 RPL18 RPL18A RPL22 RPL23 RPL23A RPL24 RPL27A RPL3 RPL31 RPL34 RPL4 RPL5 RPL7 RPL7A RPL9 RPLP0 RPLP1 RPLP2 RPRM RPS11 RPS12 RPS17 RPS18 RPS2 RPS21 RPS25 RPS3 RPS3A RPS4X RPS5 RPS6 RPS6KA3 RPS7 RPS8 RPSA RRBP1 RRM2 RRP1B RSBN1L RSL1D1 RSPRY1 RTKN RTL1 RTN4 RTN4R RUVBL2 S100A11 S100A13 S100A14 S100P SAC3D1 SACK1H SACS SAFB SAFB2 SAR1A SAR1B SARNP SART1 SART3 SASH1 SBDS SCAF1 SCAF11 SCAMP3 SCFD1 SCG2 SCP2 SCPEP1 SCRIB SCRN2 SCRN3 SCYL1 SCYL2 SDC1 SDC2 SDC3 SDC4 SDCBP SDF2 SDF2L1 SDF4 SDHA SDSL SEC14L2 SEC16A SEC22B SEC23A SEC23B SEC23IP SEC24A SEC24B SEC61B SELENBP1 SEMA3B SEMA4B SEMA4D SEMA6B SEPTIN11 SEPTIN2 SEPTIN6 SEPTIN9 SERBP1 SERPINA1 SERPINA3 SERPINB1 SERPINB13 SERPINB6 SERPIND1 SERPINE1 SERPINF1 SERPINH1 SERPINI1 SETD2 SF1 SF3A1 SF3A2 SF3B1 SF3B3 SFN SGTA SH2D4A SH3BGRL3 SH3D19 SH3GL1 SH3GLB1 SH3PXD2B SHC1 SHD SHMT2 SHTN1 SIAE SIPA1 SIPA1L1 SKP1 SLC12A2 SLC16A3 SLC1A5 SLC27A4 SLC38A1 SLC39A10 SLC3A2 SLC4A7 SLC7A5 SLC9A7 SLIT2 SLIT3 SLITRK5 SLK SMARCA2 SMARCA4 SMARCA5 SMARCE1 SMCHD1 SMS SNAP23 SNCA SND1 SNRNP200 SNRNP40 SNRNP70 SNRPA SNRPD2 SNX12 SNX2 SNX5 SNX6 SOD1 SOD3 SON SORCS1 SORD SORL1 SP1 SP100 SPAG9 SPARC SPECC1 SPINT1 SPP1 SPR SPTAN1 SPTBN1 SPTBN2 SQSTM1 SRC SRP14 SRP9 SRPK2 SRRM2 SRRT SSBP1 SSH2 SSH3 SSRP1 ST14 ST6GAL1 STAG2 STAM STAM2 STARD10 STAT1 STAT2 STAU2 STC2 STIP1 STK11IP STK24 STK26 STK39 STRAP STRN STRN3 STX16 STX5 STXBP4 SUB1 SUCLG2 SUGT1 SUMF1 SUMF2 SUPT16H SUPT5H SURF4 SYMPK SYNCRIP SYNJ2BP SYNPO SYNPO2 SYTL1 TAB2 TACC1 TACC2 TACO1 TACSTD2 TAF15 TAF4 TAGLN2 TALDO1 TANC1 TARS1 TASOR2 TAX1BP3 TBC1D13 TBC1D15 TBC1D22A TBC1D9B TBCB TBCC TCERG1 TCF12 TCN1 TCOF1 TCP1 TENM2 TERF2 TEX264 TF TFAM TFF1 TFF3 TFG TFPI2 TFRC TGFB1 TGFB2 TGFBR1 TGFBR3 TGM2 THBS2 THBS3 THOC1 THOP1 THRAP3 THSD4 THSD7A THUMPD3 TIMP1 TIMP2 TJP2 TKT TLN1 TM4SF1 TM4SF20 TMED1 TMED3 TMED5 TMED7 TMEM119 TMEM132A TMEM134 TMEM25 TMF1 TMOD3 TMPO TMPRSS5 TNC TNFRSF19 TNFRSF6B TNFSF10 TNFSF9 TNPO1 TNRC6C TNS3 TNS4 TOE1 TOLLIP TOM1 TOMM70 TOR1AIP1 TOX4 TP53BP1 TPD52 TPD52L1 TPD52L2 TPI1 TPM1 TPR TPT1 TRAFD1 TRAP1 TRIM16 TRIM25 TRIM28 TRIM29 TRIM37 TRPS1 TSC22D2 TSEN34 TSG101 TSPYL5 TSR1 TSSC4 TSTD1 TTLL12 TTN TUBA1C TUBB TUBB3 TUBB4B TWF1 TWF2 TXN TXN2 TXNL1 TXNRD1 TYMP TYMS U2AF2 U2SURP UBA1 UBA2 UBA3 UBA5 UBA52 UBAP2L UBE2D3 UBE2E3 UBE2I UBE2N UBE2O UBE4A UBE4B UBFD1 UBL5 UBQLN1 UBR4 UBXN6 UBXN7 UCHL1 UCHL3 UCHL5 UGDH UNC45A UNC5C UPF1 UQCRC1 URI1 USF2 USO1 USP10 USP11 USP14 USP19 USP25 USP32 USP39 USP47 USP5 USP9Y UTP14A VAMP2 VAMP3 VAPB VARS1 VASN VASP VAT1 VCAN VCL VCP VEGFC VGF VIL1 VIM VIPAS39 VLDLR VPS26A VPS35 VTA1 VWA3B WAPL WARS1 WASF1 WDR1 WDR12 WDR44 WDR91 WNK1 WNK2 WRN WWC2 WWC3 WWTR1 XIAP XPNPEP3 XPO1 XPO7 XRCC5 XRCC6 XYLT1 YAP1 YARS1 YBX1 YBX3 YES1 YIPF3 YME1L1 YTHDF2 YTHDF3 YWHAB YWHAE YWHAG YWHAH YWHAQ YWHAZ YY1 ZBTB34 ZC3H11A ZC3H15 ZC3HAV1 ZC3HC1 ZCCHC8 ZFP91 ZFR ZFYVE1 ZFYVE16 ZFYVE19 ZHX1 ZMYM4 ZNF185 ZNF239 ZNF326 ZNF428 ZNF574 ZNF598 ZNF609 ZNF638 ZNF687 ZNF865 ZRANB2 ZW10 ZYX

Column: mmc4.xlsx-Table_S3-Unnamed_2
Caption: downregulated proteolytic C-termini mapped on membrane proteins, affording a total of 489 cleavage sites (**Table S3**)  Table S3. List of membrane protein cleavage sites significantly downregulated upon BB-94 treatment, related to Figures 1–7
Genes (152): ADAM10 ADGRG6 ALCAM AMIGO2 ANPEP APLP1 APLP2 APP AXL BCAM BOC BSG CA12 CA9 CACHD1 CADM1 CADM3 CANX CD109 CD14 CD276 CD44 CD46 CD59 CD99 CDH1 CDH11 CDH15 CDH2 CDH3 CDH4 CDON CELSR2 CNTNAP3 CRIM1 CSF1 CSPG4 CXADR DAG1 DBH DDR1 DLK1 DSC3 DSG2 DSG3 EFNB1 EFNB3 ELFN1 EPCAM EPHA2 EPHA3 EPHA5 EPHB3 EPHB6 ERBB2 ERBB3 EVA1C F11R F3 FAT1 FLRT3 FRAS1 GALNT2 GLG1 GPC1 GPC3 GPC4 GPNMB HLA-B HLA-G HS6ST2 ICAM1 IGSF1 IGSF11 ITGA2 ITGB1 ITGB3 ITM2B JAG1 KITLG KTN1 L1CAM LAMP2 LDLR LMAN2 LRIG2 LRP1 LRP1B LRRC4B LY6D MCAM MET MRC2 MXRA8 MYADM NCAM1 NECTIN1 NECTIN4 NEGR1 NEO1 NFASC NGFR NOTCH2 NRCAM NRG1 NRP1 NRP2 OLR1 PCDH1 PCDHGC3 PIGR PLP2 PRNP PROCR PRSS8 PRTG PTK7 PTPRF PTPRK PTPRS PTPRU PTPRZ1 PVR ROBO1 RPRM SCAMP3 SDC1 SDC3 SDC4 SDK1 SECTM1 SEMA4B SEMA4D SEMA6B SLC1A5 SLC3A2 SLITRK5 SORL1 SORT1 SPINT2 ST14 SYNJ2BP TACSTD2 TFRC THSD7A TMED3 TMEM132A TMPRSS5 TOR1AIP1 UNC5C VASN VLDLR

Column: mmc5.xlsx-Table_S4-Unnamed_1
Caption: scores between more than 6000 relationships (16 sheddases x 378 cleavage sites) (Figure 6B, **Table S4**)  Table S4. Result of PWM score computation, related to Figures 6 and 7
Genes (102): ADAM10 ALCAM APLP2 APP AXL BCAM BOC BSG CA12 CA9 CACHD1 CADM1 CADM3 CANX CD109 CD276 CD44 CDH1 CDH11 CDH15 CDH2 CDH3 CDH4 CSF1 CSPG4 DAG1 DDR1 DSC3 DSG2 DSG3 EFNB1 ELFN1 EPCAM EPHA2 EPHA3 EPHA5 EPHB6 ERBB2 ERBB3 EVA1C F11R F3 FAT1 FRAS1 GLG1 GPC1 GPC3 GPC4 GPNMB HLA-B HLA-G ICAM1 ITGB3 JAG1 KITLG LAMP2 LDLR LMAN2 LRP1 LRP1B LY6D MET MRC2 MXRA8 NCAM1 NECTIN1 NECTIN4 NEO1 NFASC NOTCH2 NRCAM NRG1 NRP1 NRP2 PCDH1 PCDHGC3 PIGR PRNP PROCR PTK7 PTPRF PTPRK PTPRS PTPRU PTPRZ1 PVR ROBO1 SDC1 SDC3 SDC4 SDK1 SECTM1 SEMA4B SEMA4D SEMA6B SORL1 SORT1 SPINT2 TACSTD2 TMEM132A UNC5C VLDLR

Column: mmc3.xlsx-Table_S2-Unnamed_3
Caption: 6,181 N-termini and 6,694 C-termini in total (Figure 1 E and Tables S1 and **S2**)  Table S2. List of all quantified terminal peptides, related to Figure 1All quantified N-terminal peptides and C-terminal peptides are listed in Tables S1 and S2 respectively
Genes (2182): A1CF A2M A2ML1 AACS AAR2 AARS1 AATF ABCC1 ABCE1 ABCF3 ABHD10 ABHD14B ABHD17B ABI3BP ABR ABRAXAS2 ACACA ACADVL ACAT2 ACBD3 ACBD5 ACE2 ACIN1 ACLY ACO1 ACO2 ACOT7 ACP1 ACP2 ACTL6A ACTN1 ACTN4 ACTR2 ACTR3 ACY1 ADA ADAM10 ADAM9 ADAMTSL1 ADAR ADD3 ADGRG1 ADGRG6 ADH5 ADI1 ADIPOR1 ADIRF ADISSP ADK ADNP ADPRS ADRM1 ADSL AEBP2 AFDN AFP AFTPH AGA AGAP1 AGFG1 AGFG2 AGL AGMAT AGRN AGT AHCTF1 AHCY AHCYL1 AHNAK AHSA1 AHSG AIFM1 AIMP1 AIMP2 AKAP12 AKAP13 AKAP8 AKAP8L AKAP9 AKR1A1 AKR1B1 AKR1B10 AKR1C3 AKR1D1 AKR7A2 AKT3 ALCAM ALDH16A1 ALDH1A1 ALDH1A3 ALDH1L1 ALDH3A1 ALDH9A1 ALDOA ALDOC ALKBH5 ALPI ALYREF AMBP AMIGO2 AMPD2 AMPD3 ANK2 ANK3 ANKFY1 ANKHD1 ANKMY2 ANKRD17 ANKS4B ANP32A ANP32B ANP32E ANPEP ANXA1 ANXA10 ANXA2 ANXA3 ANXA4 ANXA5 ANXA6 ANXA7 AP1G1 AP1S1 AP1S2 AP2A1 AP2A2 AP2S1 AP3B1 AP3B2 APBA2 APBA3 APEH APEX1 API5 APIP APLP2 APOA1 APOA2 APOB APOE APOM APP APRT ARAP1 ARCN1 ARFGAP1 ARFGAP3 ARFGEF2 ARFGEF3 ARFIP1 ARHGAP1 ARHGAP17 ARHGAP18 ARHGAP26 ARHGDIA ARHGDIB ARHGEF1 ARHGEF10L ARHGEF12 ARHGEF7 ARID1B ARID4A ARID4B ARIH1 ARPC1B ARPC2 ARPC5 ARPIN ARRB1 ARSA ARSB ASAH1 ASAP1 ASF1A ASF1B ASGR1 ASL ASMTL ASPSCR1 ASRGL1 ASS1 ATAD2 ATCAY ATF1 ATG13 ATIC ATL3 ATOX1 ATP2B4 ATP5F1A ATP5F1B ATP5F1C ATP6AP1 ATP6V1A ATP6V1B1 ATP7A ATXN2L AXL B2M B3GAT3 B4GALT1 B4GAT1 BACH1 BAG1 BAG2 BAG3 BAIAP2 BAIAP2L1 BAX BBLN BCAM BCAS1 BCAS3 BCAT1 BCCIP BCL2L13 BCL2L15 BCL7A BCL7B BCL9L BEND4 BIRC6 BKGD BLMH BLOC1S3 BLVRB BPIFB2 BPNT2 BRCC3 BRD8 BSDC1 BSG BTF3 BTF3L4 BUB1B BUB3 BYSL BZW1 BZW2 C11orf96 C19orf12 C1QBP C2 C2CD2 C3 C5 C5orf22 C7 C8orf89 C9orf40 C9orf78 CA12 CA2 CACHD1 CACNA2D2 CAD CADM1 CADM3 CADM4 CALB1 CALB2 CALD1 CALML3 CALML5 CALR CALU CAMK2D CAMK4 CAMSAP3 CAND1 CANX CAP1 CAP2 CAPG CAPN1 CAPN2 CAPN9 CAPNS1 CAPRIN1 CAPS CAPZA1 CAPZB CARD8 CARM1 CARS1 CASKIN2 CASP3 CASP6 CASP7 CAST CAT CBL CBLC CBR1 CBX1 CBX3 CBX5 CCAR1 CCAR2 CCDC25 CCDC6 CCDC93 CCN1 CCNDBP1 CCS CCT2 CCT3 CCT4 CCT5 CCT6A CCT7 CCT8 CD109 CD248 CD276 CD2AP CD38 CD44 CD55 CD99 CDA CDC123 CDC37 CDC42BPB CDC42EP4 CDC5L CDH1 CDH11 CDH15 CDH2 CDH3 CDH4 CDK6 CDKN2A CDKN2C CDON CDV3 CEACAM1 CEBPB CEBPZ CELSR2 CENPE CEP170 CEP170B CES1 CES2 CFB CFD CFH CFI CFL1 CFL2 CGGBP1 CHAF1A CHAMP1 CHCHD5 CHD4 CHGA CHGB CHL1 CHLSN CHM CHMP4B CHMP5 CHORDC1 CHST3 CHTF8 CIAO1 CIAO2A CIAPIN1 CIRBP CKAP5 CKB CLASP2 CLDN2 CLIC1 CLIC3 CLIC4 CLINT1 CLIP1 CLNS1A CLPP CLSTN1 CLTC CLU CLUH CMTM6 CNBP CNN2 CNN3 CNOT1 CNOT12 CNOT3 CNR1 CNTN1 COA7 COBLL1 COG7 COG8 COIL COL11A1 COL1A2 COL5A1 COL6A1 COL6A2 COMMD1 COMMD10 COMMD4 COMMD6 COMT COPB1 COPB2 COPE COPG1 COPG2 COPRS COPS4 COPS5 COPS6 COPS8 COPZ1 CORO1B CORO1C CORO7 COTL1 CP CPE CPLX2 CPM CPNE1 CPNE3 CPS1 CPSF6 CPXM1 CRABP2 CRADD CRCP CREG1 CRIP2 CRISPLD1 CRK CRKL CRMP1 CRYZ CRYZL1 CS CSDE1 CSE1L CSF1 CSNK1A1 CSNK2A2 CSRP1 CST3 CSTB CTBS CTCF CTDP1 CTH CTNNA1 CTNNB1 CTNNBL1 CTNND1 CTPS1 CTSA CTSB CTSC CTSD CTSF CTSH CTSL CTSO CTSZ CTTN CTU2 CUEDC2 CUL1 CUL2 CUL4A CUL4B CUL5 CUTA CUX1 CWF19L1 CXCL16 CYB561 CYB5R2 CYGB CYRIB DAB2 DAG1 DAGLB DAXX DAZAP2 DBH DBI DBN1 DBNDD1 DBNL DBR1 DCAF8 DCBLD2 DCD DCPH1 DCPS DCTN1 DCTN2 DCUN1D1 DCUN1D3 DCX DCXR DDAH1 DDB1 DDI2 DDIT4L DDR1 DDT DDX1 DDX17 DDX27 DDX39B DDX42 DDX55 DFFA DHRS2 DHX57 DHX9 DIAPH1 DIP2B DKK3 DLAT DLD DLG1 DLK1 DNAJB1 DNAJB11 DNAJC17 DNAJC9 DNASE2 DNER DNPEP DNPH1 DNTTIP2 DPH6 DPP3 DPP7 DPT DPYD DPYSL2 DPYSL3 DPYSL4 DPYSL5 DRG1 DSC3 DSG2 DSG3 DSP DST DSTN DTYMK DUSP3 DUT DYNC1H1 DYNC1I2 DYNLRB1 DYNLT1 ECH1 ECHS1 ECI1 EDC4 EDIL3 EEA1 EEF1A2 EEF1AKMT1 EEF1B2 EEF1E1 EEF1G EEF2 EEF2K EEIG1 EFEMP1 EFHD1 EFHD2 EFNB1 EFTUD2 EGFR EHBP1L1 EHD2 EIF2A EIF2B3 EIF2B4 EIF2S1 EIF3B EIF3D EIF3E EIF3G EIF3H EIF3J EIF3K EIF3M EIF4A1 EIF4A2 EIF4A3 EIF4B EIF4EBP1 EIF4G1 EIF4G2 EIF4G3 EIF4H EIF5B EIF6 ELAVL1 ELAVL4 ELF1 ELFN1 ELOB ELOC EMD EML3 EML4 ENAH ENG ENGASE ENO1 ENO2 ENOPH1 EPB41 EPB41L1 EPB41L2 EPB41L3 EPCAM EPDR1 EPHA2 EPHB2 EPHB3 EPHB4 EPHB6 EPHX1 EPN1 EPPK1 EPRS1 EPS15 EPS15L1 EPS8 ERBB2 ERBB3 ERBIN ERCC5 ERH ERI1 ERICH5 ERLEC1 ERMN ERO1A ERP29 ESD ESYT1 ETF1 ETFB EVA1C EVL EWSR1 EXOSC1 EXOSC4 EXOSC9 EYA3 EZR F10 F11R F3 F5 FABP1 FABP5 FADD FAF2 FAH FAHD1 FAM114A1 FAM120A FAM131B FAM177A1 FAM221A FAM3C FARSB FASN FAT1 FBLIM1 FBLN1 FBP1 FBXL18 FBXO2 FBXO44 FCGBP FCHO2 FDPS FEN1 FERMT1 FERMT2 FEZ2 FGA FGB FGF1 FGFBP1 FGG FH FHOD1 FILIP1L FIP1L1 FKBP15 FKBP1A FKBP2 FKBP3 FKBP4 FLNA FLNB FLNC FLOT1 FLRT3 FN1 FOXK1 FOXO3 FRAS1 FRRS1 FSCN1 FSTL5 FTO FTSJ3 FUBP1 FUBP3 FXR1 FXYD2 FYB1 G3BP1 G6PD GAA GABARAPL2 GABPA GADD45GIP1 GALE GALK1 GALK2 GALM GALNS GALNT2 GANAB GAPDH GAPVD1 GART GAS6 GATC GATM GBE1 GBF1 GCFC2 GCHFR GCLC GCN1 GDA GDF15 GDI1 GDI2 GDPGP1 GFAP GFPT1 GFRA1 GGA1 GGCT GGH GIGYF2 GINS2 GINS4 GK GLDC GLG1 GLO1 GLOD4 GLRX GLUD1 GMPPA GMPPB GMPR2 GMPS GNAS GNL1 GNL3 GNPNAT1 GNS GOLGB1 GOLM1 GOLT1B GORASP2 GOSR1 GOT1 GOT2 GPC1 GPC2 GPC3 GPD1L GPI GPKOW GPN1 GPNMB GPRC5A GRB2 GRB7 GRHPR GRIK5 GRIPAP1 GRN GRPEL1 GRSF1 GSK3B GSPT1 GSR GSS GSTO1 GSTP1 GTF2I GTF3C1 GTF3C2 GTF3C4 GTPBP1 GUK1 GUSB GYG1 H4C1 HABP4 HACD3 HADHA HAGH HARS1 HAT1 HCFC1 HDDC2 HDGF HDGFL2 HDLBP HEATR6 HEBP1 HEG1 HELLS HERC4 HEXA HEXB HGD HIBADH HIBCH HIF1AN HINT1 HINT3 HIP1R HIRIP3 HK2 HLA-A HLA-B HLA-G HMGA1 HMGB2 HMGCL HMOX2 HNMT HNRNPA1 HNRNPA2B1 HNRNPA3 HNRNPAB HNRNPC HNRNPD HNRNPDL HNRNPH1 HNRNPH3 HNRNPK HNRNPL HNRNPM HNRNPR HNRNPU HNRNPUL2 HPD HPF1 HPRT1 HS1BP3 HSD17B14 HSD17B4 HSP90AA1 HSP90AB1 HSP90B1 HSPA12A HSPA13 HSPA2 HSPA4 HSPA4L HSPA5 HSPA8 HSPA9 HSPB1 HSPBP1 HSPD1 HSPE1 HSPG2 HSPH1 HTRA1 HTRA2 HTT HUWE1 HYKK HYOU1 HYPK IARS1 IDH1 IDI1 IDUA IFI16 IFI30 IFIT3 IGF2BP1 IGF2BP3 IGF2R IGFBP1 IGFBP2 IGFBP3 IGFBP6 IGFBP7 IGFBPL1 IGSF1 IGSF3 IK IL18 IL1A IL1RN IL6ST ILF2 ILF3 IMPA1 IMPDH2 INA INF2 INHBA INHBB INTS14 IPO4 IPO5 IPO7 IPO9 IQGAP1 IRF3 IRF6 IRF9 IRGQ IRS1 ISCA1 ISOC1 ISOC2 IST1 ISYNA1 ITGA2 ITGA3 ITGB1 ITGB3 ITGB4 ITIH2 ITM2B ITPA ITSN1 ITSN2 JAG1 JAM3 JPT1 JUP KARS1 KATNA1 KCMF1 KDM1A KDM3B KHK KHSRP KIAA1143 KIAA1671 KIF13B KIF21A KIF21B KIF2C KIRREL1 KITLG KLC4 KLK6 KMT2C KPNA2 KPNB1 KPTN KRT18 KTN1 KYNU L1CAM LACTB2 LAD1 LAMA2 LAMA3 LAMA4 LAMA5 LAMB1 LAMC1 LAMC2 LAMP1 LAMP2 LAMTOR1 LAMTOR2 LAP3 LARP4 LARS1 LASP1 LAYN LCN2 LCP1 LDHA LDHB LDLR LDLRAP1 LEMD3 LEO1 LGALS1 LGALS3 LGALS3BP LIG1 LIMA1 LIMD1 LLGL2 LMAN2 LMNA LMNB1 LMNB2 LMO7 LOXL2 LOXL3 LPIN1 LRBA LRPPRC LRRC47 LRRC59 LRRFIP1 LRSAM1 LSM14B LSM2 LSM5 LSM8 LSP1 LSR LTA4H LTBP1 LUM LUZP1 LXN LY6D LY6E LYZ LZIC LZTFL1 MAB21L4 MACC1 MACF1 MAFK MAGEA4 MAGEA9 MAGED1 MAGED2 MAGI1 MAN1A1 MAN2A1 MAN2B1 MAN2B2 MANSC1 MAP1A MAP1B MAP1LC3B MAP2 MAP4 MAP7 MAP7D1 MAPK14 MAPK3 MAPK9 MAPRE1 MARCKS MARCKSL1 MAT2B MATN3 MATR3 MAVS MCAM MCEE MCM2 MCM3 MCM4 MCM6 MCTS1 MDC1 MDH1 MDH2 MDP1 ME1 ME2 MED1 MED29 MEMO1 MERTK MET METAP1 METRNL METTL1 METTL3 MFAP1 MFAP4 MFF MGMT MIER1 MIF MKI67 MKLN1 MMAB MMP11 MMP13 MMP2 MMS19 MNAT1 MOB4 MOCS2 MOV10 MPHOSPH10 MPHOSPH8 MPI MRC2 MRE11 MRI1 MRPL12 MRPL21 MRPL43 MRPL9 MRPS16 MRPS17 MRPS18B MRTFB MRTO4 MSH6 MSI2 MSLN MSMP MSN MTAP MTDH MTHFD1 MTHFS MTMR1 MTMR2 MTMR9 MTPN MTR MTTP MUC1 MUC16 MUC4 MUC5AC MUC5B MUC7 MVK MVP MXRA5 MXRA7 MYADM MYD88 MYDGF MYH10 MYH9 MYL6 MYO18A MYO1B MYO1C MYO1D MYO6 MYOF MYOM1 MYPN NAA15 NAA30 NACA NADSYN1 NAGK NAMPT NAP1L1 NAP1L4 NAPA NAPRT NARS1 NASP NBEA NCALD NCAPG NCAPH NCDN NCOA3 NCOR2 NCS1 NDRG1 NDRG2 NDRG3 NDUFAF3 NDUFS1 NDUFV2 NEBL NECAP2 NECTIN1 NECTIN2 NECTIN4 NEDD4 NEDD4L NEFL NEFM NELFA NEO1 NES NEU1 NFASC NFAT5 NFYB NGFR NHERF1 NHLRC2 NHSL3 NIBAN1 NIBAN2 NID1 NIF3L1 NKRF NLN NME3 NMT1 NOL8 NOLC1 NONO NPC2 NPEPL1 NPEPPS NPM1 NPW NQO1 NQO2 NRBP1 NRCAM NRDC NRF1 NRG1 NRP1 NRP2 NSF NSFL1C NSUN2 NTM NUBP2 NUCB1 NUCKS1 NUCLEOLIN NUDC NUDCD1 NUDCD2 NUDCD3 NUDT2 NUDT22 NUDT5 NUFIP2 NUMA1 NUP133 NUP153 NUP214 NUP62 NUP93 NUTF2 NVL OAF OAT OGA OGFOD2 OGFR OLA1 OS9 OSBP OSBPL11 OSBPL1A OSBPL2 OSTF1 OTOR OTUB1 OTUD6B OXCT1 OXR1 OXSR1 P3H4 P4HA1 P4HB PA2G4 PAAF1 PABPC1 PABPC4 PABPN1 PACSIN1 PACSIN2 PACSIN3 PAFAH1B3 PAICS PAIP1 PAK2 PALLD PALM2AKAP2 PAM PAN2 PAPSS1 PARD3 PARD6B PARK7 PARN PARP1 PATJ PAXX PBLD PC PCBD1 PCBP1 PCBP2 PCDH7 PCDH9 PCDHGC3 PCF11 PCGF6 PCID2 PCK2 PCMT1 PCNA PCOLCE PCSK9 PCYT1A PDCD5 PDCD6IP PDIA3 PDIA4 PDIA6 PDLIM1 PDLIM5 PDLIM7 PDXK PEA15 PEBP1 PEG10 PEX19 PEX7 PFAS PFDN2 PFDN4 PFKP PFN1 PGAM1 PGC PGD PGK1 PGK2 PGM1 PGM2 PGM5 PGP PHB1 PHF14 PHGDH PHKG2 PHLDA3 PHPT1 PI3 PIAS2 PIGR PIH1D1 PIN1 PITPNB PKIB PKM PKP1 PLAU PLCB3 PLCXD3 PLD3 PLEC PLEKHA1 PLEKHG1 PLIN3 PLLP PLOD1 PLOD2 PLOD3 PLP2 PLPBP PLRG1 PLS1 PLS3 PM20D2 PNKP PNN PNP PNPT1 PODXL PODXL2 POFUT1 POFUT2 POGZ POLR1A POLR1C POLR2A POLR2C POLR2F POMP POP5 POR PPA1 PPA2 PPAN PPAT PPFIA1 PPFIA2 PPFIBP1 PPFIBP2 PPIA PPIB PPIC PPIE PPIF PPIH PPIL1 PPIL3 PPM1A PPM1B PPM1G PPM1J PPME1 PPOX PPP1CB PPP1R11 PPP1R12A PPP1R12B PPP1R37 PPP1R7 PPP2R1A PPP2R3C PPP2R5B PPP2R5D PPP3CA PPP3R1 PPP4R1 PPP4R2 PPP4R3A PPP6C PPP6R1 PPP6R2 PPP6R3 PPT1 PPT2 PPWD1 PRC1 PRCC PRCP PRDX1 PRDX3 PRDX4 PRDX5 PRDX6 PREP PREPL PRKAR1A PRKAR1B PRKAR2A PRKCSH PRKDC PRMT1 PRMT5 PROC PROCR PROS1 PROSER2 PRP4K PRPF3 PRPF40A PRRC1 PRRC2B PRRC2C PRSS21 PRSS8 PRTG PRUNE1 PSAT1 PSEN1 PSIP1 PSMA2 PSMA4 PSMA5 PSMA6 PSMA7 PSMB1 PSMB10 PSMB3 PSMB4 PSMB5 PSMB6 PSMB7 PSMB8 PSMB9 PSMC1 PSMC4 PSMC5 PSMD1 PSMD11 PSMD12 PSMD14 PSMD2 PSMD3 PSMD4 PSMD5 PSMD7 PSMD9 PSME1 PSME2 PSME3 PSME3IP1 PSMG1 PSMG2 PSMG3 PSPC1 PSPH PSTPIP2 PTBP1 PTGES3 PTGFRN PTGR1 PTGR2 PTK2B PTK7 PTMA PTPA PTPN11 PTPN12 PTPRF PTPRG PTPRJ PTPRK PTPRS PTPRZ1 PTX3 PUDP PUF60 PUM1 PUM2 PURB PUS1 PUS7 PVR PXN PYGB PYGL PYGO2 PYM1 QDPR QPCT QSOX1 RAB11A RAB11B RAB12 RAB14 RAB1A RAB21 RAB25 RAB2B RAB34 RAB3A RAB3B RAB3D RAB3GAP1 RAB5C RAB7A RABEP1 RABEP2 RABGGTA RABGGTB RAC1 RAC3 RACK1 RAD1 RAD21 RAD23A RAD23B RAE1 RAN RANBP1 RANBP2 RANBP3 RANGAP1 RAP1GAP2 RASA1 RBBP4 RBBP5 RBBP6 RBBP7 RBFOX2 RBKS RBM10 RBM12 RBM14 RBM17 RBM19 RBM25 RBM27 RBM4 RBM47 RBMS1 RBMS3 RBP4 RCC1 RCC2 RDX REEP5 RELCH RELN REPS1 REXO2 RFLNB RFTN1 RFX3 RFXAP RGN RGS10 RGS17 RHOA RHOC RIDA RIF1 RIMBP2 RING1 RIOK2 RIOX1 RNASE4 RNASEH2A RNF113A RNF13 RNF167 RNF213 RNF7 RNH1 RNPEP ROBO1 ROCK1 RP2 RPA1 RPAP1 RPAP3 RPIA RPL13 RPL18 RPL19 RPL21 RPL22 RPL22L1 RPL23 RPL27A RPL28 RPL29 RPL30 RPL31 RPL4 RPL5 RPL9 RPLP0 RPLP1 RPLP2 RPP25 RPRD2 RPS13 RPS17 RPS2 RPS20 RPS25 RPS28 RPS3A RPS6KA1 RPS6KA5 RPS6KB1 RPS7 RPS8 RPS9 RPSA RRAS2 RRBP1 RRM1 RRM2 RRM2B RSF1 RSL24D1 RTCA RTL1 RTN4RL1 RYBP S100A10 S100A11 S100A16 S100A4 S100A6 S100A8 S100A9 S100P SACK1B SAP30BP SARM1 SARNP SART1 SBNO1 SCAF1 SCAF4 SCAF8 SCAMP2 SCARB1 SCFD1 SCG2 SCIN SCLY SCPEP1 SCRG1 SCRIB SCRN1 SCRN2 SDC1 SDC3 SDC4 SDCBP SDK1 SEC13 SEC16A SEC22B SEC23IP SEC24C SEC31A SEC61B SECTM1 SEL1L SELENBP1 SEMA4B SEMA4C SEMA4D SEMA6B SEPHS1 SEPHS2 SEPTIN11 SEPTIN2 SEPTIN6 SEPTIN9 SERBP1 SERPINA1 SERPINA3 SERPINA5 SERPINB1 SERPINB2 SERPINB5 SERPINB6 SERPINC1 SERPIND1 SERPINE1 SERPINF1 SERPINH1 SERPINI1 SET SETD2 SEZ6L2 SF1 SF3A1 SF3B1 SF3B2 SF3B3 SF3B4 SFN SGSH SGTA SH3BGRL SH3BGRL3 SH3BP1 SH3BP4 SH3D19 SH3GLB1 SH3GLB2 SHC1 SHMT1 SHMT2 SHPK SHTN1 SIPA1 SKIC8 SKP1 SLAIN2 SLC12A2 SLC16A3 SLC19A1 SLC1A5 SLC2A1 SLC2A2 SLC38A10 SLC38A2 SLC39A14 SLC3A2 SLC44A1 SLC45A4 SLC4A11 SLC4A1AP SLC4A7 SLC5A6 SLC7A5 SLK SMAD4 SMAP1 SMARCAL1 SMARCC2 SMC1A SMC3 SMCHD1 SMCR8 SMYD5 SNAP29 SNCG SND1 SNRNP200 SNRNP70 SNRPA1 SNRPE SNRPF SNX1 SNX2 SNX27 SNX6 SNX9 SOD1 SON SORBS2 SORBS3 SORCS1 SORD SORL1 SORT1 SOWAHC SP1 SP100 SPAG5 SPAG7 SPAG9 SPARC SPARCL1 SPATS2 SPATS2L SPC25 SPINT1 SPINT2 SPIRE1 SPNS1 SPON2 SPP1 SPRYD7 SPTAN1 SPTBN1 SQSTM1 SRA1 SRGN SRI SRM SRP19 SRP72 SRPX SRRM2 SRRT SRSF2 SRXN1 SSBP1 SSH2 SSH3 SSRP1 ST14 ST3GAL6 STAM STARD10 STAT1 STAT3 STC2 STIP1 STK10 STK3 STK39 STK4 STMN1 STRA6 STRAP STRN STUB1 STX5 STXBP1 SUB1 SULT2A1 SUMO1 SUPT16H SUSD2 SVIL SYAP1 SYNCRIP SYNE2 SYNGR2 SYNJ2BP SYNPO2 SYNRG SYTL1 TAB2 TACC2 TACSTD2 TAF10 TAF15 TAF5 TAGLN2 TALDO1 TANC2 TANGO2 TARDBP TARS1 TATDN1 TAX1BP3 TBC1D10A TBC1D10B TBC1D15 TBC1D2 TBC1D24 TBC1D5 TBCB TCERG1 TCOF1 TCP1 TDP1 TDP2 TEPSIN TEX2 TF TFDP1 TFF1 TFG TFRC TGFBI TGFBR1 TGFBR3 TGM2 THAP12 THBD THBS1 THG1L THOC1 THOP1 THRAP3 THUMPD1 THY1 TIMM44 TIMP1 TIMP2 TIMP3 TJAP1 TJP1 TJP2 TK1 TKFC TKT TLE3 TLK2 TMEM115 TMEM132A TMF1 TMOD3 TMPO TNC TNFRSF12A TNFRSF19 TNRC6B TNRC6C TOLLIP TOM1 TOM1L1 TOM1L2 TOMM20 TOMM34 TOP1 TOP2A TOP2B TOR1AIP1 TP53BP1 TPBG TPD52 TPD52L1 TPD52L2 TPI1 TPM3 TPM4 TPP1 TPR TPT1 TPX2 TRAF2 TRAF3IP2 TRAFD1 TRAP1 TRAPPC3 TRIM2 TRIM21 TRIM25 TRIM28 TRIM37 TRIM5 TRIM72 TRIOBP TRIP11 TRIP4 TRIP6 TRMT10C TRMT112 TRMT1L TRMT6 TRPS1 TSEN34 TSFM TSG101 TSNAX TSPAN6 TSPYL5 TSR1 TSSC4 TTC1 TTC28 TTC38 TTC39A TTLL12 TTN TTR TUBA1C TUBA4A TWF1 TWF2 TXN TXNDC17 TXNDC5 TXNIP TXNRD1 TXNRD2 TYMP U2AF2 UBA1 UBA2 UBA5 UBA52 UBAC1 UBAP2L UBE2D3 UBE2I UBE2K UBE2L3 UBE2M UBE2O UBE2V1 UBE2V2 UBE4B UBFD1 UBQLN4 UBR4 UBR7 UBTD2 UBXN7 UCHL1 UCHL3 UFM1 UGDH UGP2 UNC119 UNC119B UNC45A UNC5B UNC5C UQCRC1 URI1 UROD UROS USH1C USO1 USP10 USP14 USP15 USP24 USP39 USP47 USP5 USP8 UTRN VARS1 VASP VAV2 VCAN VCL VCP VEZF1 VGF VIL1 VILL VIM VLDLR VPS16 VPS26A VPS35 VPS36 VPS37B VPS4B VRTN VSNL1 VTI1B VTN WARS1 WASF1 WASHC3 WBP11 WBP2 WDR1 WDR12 WDR43 WDR44 WDR6 WDR82 WIZ WRAP53 WWTR1 XPNPEP1 XPNPEP3 XPO1 XPO5 XPO7 XRCC4 XRCC5 XRCC6 XRN2 YAP1 YARS1 YBX1 YBX2 YBX3 YIPF3 YIPF5 YKT6 YLPM1 YTHDC1 YTHDF1 YWHAB YWHAE YWHAG YWHAH YWHAQ YWHAZ ZBTB10 ZBTB7A ZC3H11A ZC3H13 ZC3H14 ZC3H15 ZC3H4 ZC3HAV1 ZC3HC1 ZCRB1 ZDHHC13 ZFAND6 ZMYM2 ZNF143 ZNF148 ZNF185 ZNF207 ZNF316 ZNF618 ZNF622 ZNF638 ZNF687 ZNF706 ZNF746 ZNRD2 ZYX
